Paper: PMC7760327
Source: Rummagene, which extracts columns of genes from supplementary tables. Genes are given as human symbols even where the study used another organism, and not in the table's order.

Column: cancers-12-03594.nxml--Cell_Membrane
Caption: their clinical use may guide the choice for optimal therapeutic strategy in the future (**Table 2**)  Cu proteins affected in cancers and their prognostic relevanceAtox1ATP7AATP7BLOX-1LOXLOX-2LOXL1LOXL4LOXL2LOXL3Ctr1Sco1COX11Ctr2CuZnCu/ZnGSHCCSSOD3COX17
Genes (15): AOC2 HEPHL1 APP PAM GPC1 SLC31A2 SLC31A1 S100A12 PRNP ENOX1 ENOX2 PARK7 AOC3 HEPH SNCA

Column: cancers-12-03594.nxml--Intracellular_Vesicles
Genes (14): SOD1 LTF PRNP LOXL2 MAP2K1 S100B COMMD1 SNCA S100A5 PARK7 MEMO1 CUTC TYR TYRP1

Column: cancers-12-03594.nxml--Endoplasmic_Reticulum
Genes (10): MAP2K1 CUTA COX11 COX17 PARK7 S100A12 PRNP MT-CO2 MT-CO1 MOXD1

Column: cancers-12-03594.nxml--Cytoplasm
Genes (11): MAP2K1 CCS MT3 COMMD1 ATP7B SOD1 PRNP LOXL3 SNCA MEMO1 CUTC

Column: cancers-12-03594.nxml--Extracellular_Space
Genes (11): DBH AOC1 LOX LOXL3 LOXL2 LOXL4 ATP7A LOXL1 ENOX1 ENOX2 PAM

Column: cancers-12-03594.nxml--Unnamed_5
Genes (10): ALB SNCA AFP SOD3 SPARC MT4 F5 MT3 GPC1 LTF

Column: cancers-12-03594.nxml--Altered_Player
Genes (11): LOXL1 LOXL4 LOXL3 SOD3 CCS ATP7A COX11 LOXL2 COX17 ATP7B LOX
